Gene lists read by software from the paper's tables and supplementary files (Rummagene). Names were converted to human gene symbols, whatever the organism studied; row order is not kept.

Genes (13): AAK1, CDK1, CDK11A, CDK11B, CDK16, CDK18, CDK2, OXSR1, PPP1R12A, PRP4K, PTPRA, SPEG, WNK1
Column: cells-10-00511.nxml--Gene_Symbol
Caption: hypophosphorylated. The list of dysregulated kinases along with their phosphorylation sites are provided in **Table 1**  List of dysregulated kinases identified upon DKK3 overexpressionCDK16PRPF4BCDK11ACDK2AAK1CDK11BSPEGCDK18OXSR1WNK1CDK1PPP1R12APTPRA

Paper: PMC7997438
